Paper: PMC8300638
Gene lists read by software from the paper's tables and supplementary files (Rummagene). Names were converted to human gene symbols, whatever the organism studied; row order is not kept.

Column: antioxidants-10-01012.nxml--Biomarkers
Caption: market of ALS mainly includes RNA binding proteins (RBPs), ALS-related genes, and non-coding RNA (**Table 1**)  Biomarkers of ALSRBPsFUSTAF15EWSR1ATXN2HnRNPsMATR3TIA1/TIARALS-related genesC9orf72CHCHD10TBK1TUBA4ANEK1C21orf2CCNFKIF5AANXA11GLT8D1SPG11Non-coding RNAlncRNAscircRNAsOthersCLCHIT1NfL
Genes (17): ANXA11 ATXN2 C9orf72 CCNF CFAP410 CHCHD10 CHIT1 EWSR1 FUS GLT8D1 KIF5A MATR3 NEK1 SPG11 TAF15 TBK1 TUBA4A
